Paper: PMC12041793
Gene lists read by software from the paper's tables and supplementary files (Rummagene). Names were converted to human gene symbols, whatever the organism studied; row order is not kept.

Column: mic-12-037-s01.xlsx-Supplementary_Table_1_A-vs-B-d-gene_id
Genes (360): HLA-DRA, PPP1R16B, MYH13, ITGB7, MME, MNDA, IRAG2, TYROBP, SERPINA1, FGFBP2, IKZF3, IL18RAP, MS4A7, H3C10, CST7, IL10RA, ADA2, TRIM58, LILRB1, RIPOR2, FCRL1, ANKRD63, FCAR, FCGR3A, CHFR, ACTA1, LILRA6, SPI1, CD300E, SIGLEC9, TREML1, F13A1, CD33, PLXDC2, TREM1, CD93, TMEM71, TREML2, SH3GL3, SELL, JCHAIN, SH2D1A, MPEG1, KCNA3, THEMIS2, LBH, LOC105372704, RPS4Y1, ITK, TMEM176A, RGPD5, WIPF1, HLA-DQB1, PPBP, HCK, LTB, P2RY10, MCEMP1, KLHL6, RASSF2, DAPK1, NFAM1, CD4, CELF2, CD48, CCR7, MYOM2, LILRA2, HAVCR2, NKG7, FCGR3B, CIITA, FYN, HBA2, SIGLEC14, CD69, SLFN13, PRKCB, HLA-DRB1, MPPED1, C16orf54, ALAS2, TBC1D10C, TRIM22, S1PR5, RAB37, SIGLEC10, SH3BGRL, LCK, G0S2, SLC4A1, GYPC, CR1, HK3, ITGA4, CD36, PRF1, CD163, CD1D, MYO1F, FOLR3, KCNJ15, SLC40A1, RUNX3, SLA2, ST8SIA4, DOCK10, GLIPR2, MGAM, SKAP1, NCF1, CLC, LILRB3, WDFY4, CD84, CTSW, LGALS2, LAIR1, CORO1A, LCN12, CLEC7A, ZBTB16, GNG2, C11orf21, CFP, TXNIP, BCL2A1, DDX3Y, CXCL1, SLFN11, CD300LF, TNFRSF10C, HBB, TBXAS1, GIMAP4, KLRB1, IL16, S100A9, FCGR2A, GLT1D1, PTGER2, LILRA1, HCLS1, HLA-DRB5, EVI2A, TNFRSF14, FGD3, HBA1, TLR2, CD300LB, ITM2A, HLA-DPB1, ADGRG5, KRT4, ESM1, GMFG, PKP1, VNN2, PUS10, RPRM, LHX4, ALPL, FCER1G, ARHGAP9, CYRIA, FCRL6, LCP2, AKAP19, ARHGAP30, HLA-DQA1, LY9, S100A12, HRH2, CD74, PTPRC, CX3CR1, ARHGAP15, KLRD1, MTSS1, SNX20, PROK2, TNFSF13B, GIMAP6, SERPINB9, RASGRP1, SCIMP, CLEC12A, SPN, TMEM273, LYZ, FCGRT, HLA-DPA1, FCRL3, SAMSN1, ARHGEF6, TTC39B, CD96, GLUL, RASGRP4, GASK1B, CXCR1, GZMH, EMILIN2, GZMB, TARP, CYFIP2, KLRF1, EPB41L3, BIN2, LRRK2, GIMAP7, STAT5A, ACAP1, QPCT, TMEM176B, CALHM3, TLR8, CA1, ADRB3, AP3B2, CD5, ANPEP, PIK3CG, CBFA2T3, DOK2, SLAMF6, SRGN, GIMAP8, DOCK2, HLA-DMB, DEFA3, CCND2, MEFV, GPR65, AIF1, GRAP2, VCAN, IKZF1, POU2AF1, S100A8, LRRC25, IGSF6, APBB1IP, GZMK, NCF4, MYH1, ATG9B, FPR2, ALOX5AP, CD3E, ITGAX, CXCR2, CEACAM4, MS4A1, P2RY13, SASH3, TNFRSF1B, SLAMF7, SLC6A7, CTSH, GPRIN3, IRAK3, HACD4, NLRP3, SIDT1, PLIN2, RNF112, SLC11A1, AQP9, SLC8A1, CYBB, ADGRE3, KCNE3, FCN1, CPQ, TRAF3IP3, PIK3R5, F5, CSF3R, CD99, PF4, CD37, GIMAP2, CD79A, CD300A, SEMA4A, IRF8, XAF1, TSPAN32, HCST, NCKAP1L, ITGAM, C19orf38, ZAP70, PAX5, RGS18, CLEC4E, FAM117A, CD52, CD14, SAMD3, RASAL3, DOCK8, LILRB2, IL2RB, JAML, GIMAP1, GZMA, MEOX1, ITGB2, LIMD2, TAGAP, MMP25, CD8A, BTK, MS4A6A, CD53, LILRA5, GPSM3, CD247, RCSD1, CD2, IGLL5, QNG1, TSC22D3, APOBR, ITGAL, CYTIP, AOAH, CSF2RB, PLXNC1, CMTM3, FERMT3, LILRB4, FLI1, CD3D, ENTPD1, CCR2, PLBD1, SULT1A4, SIGLEC5, FGL2, PLEK, TUBB1, FPR1, LST1, CD244, GAPT, RNASE6, LPAR6, GNLY, FGR, CTSS, COL21A1, FES, HOPX, CD6, WAS, ADPRH, CCL4
